Paper: PMC7850831
Source: Rummagene, which extracts columns of genes from supplementary tables. Genes are given as human symbols even where the study used another organism, and not in the table's order.

Column: BMRI2021-8890176.nxml--Gene_symbol
Caption: GAPDH were synthesized by Sangon Biotech (Shanghai, China), and the sequences are listed in **Table 1**  Primer sequences used for quantitative real-time PCRGAPDHMMP1AQP9TNFAIP6CR2FAM3DLTF
Genes (7): AQP9, CR2, FAM3D, GAPDH, LTF, MMP1, TNFAIP6
